Source: Rummagene, which extracts columns of genes from supplementary tables. Genes are given as human symbols even where the study used another organism, and not in the table's order.

Genes (43): ADGRL1, ANKLE1, ARHGAP45, BRME1, BTBD2, C19orf44, C19orf53, CATSPERD, CD320, DIRAS1, FDX2, FSTL3, GNG7, GRIN3B, HMG20B, KXD1, LSM4, LSM7, MAP2K7, MCEMP1, MED16, MED26, NWD1, PGPEP1, PTBP1, PTPRS, RETN, RPS15, SAXO5, SMIM7, TIMM29, TM6SF2, TRAPPC5, TRIR, UNC13A, USE1, USHBP1, WDR83OS, YJU2B, ZGLP1, ZNF44, ZNF57, ZNF791
Column: 12885_2017_3206_MOESM3_ESM.docx-0-MEF2B
Caption: in all samples was equally distributed between the two cell populations; 51% was from CD1**3**  Chromosome 19p gene list (575 genes in the deleted region at chromosome 19p). Name of the genes located in the deleted region at chromosome 19p. (DOCX 27 kb)

Genes (39): ABHD17A, ACER1, ACP5, ACSBG2, C19orf25, C19orf38, CACTIN, CBARP, CCDC159, CD209, CRTC1, FAM174C, IQCN, IZUMO4, KLF16, LDLR, LYL1, MAP2K2, MFSD12, MISP, OCEL1, ODAD3, PEAK3, PLEKHJ1, R3HDM4, RAD23A, RPS28, SUGP2, SWSAP1, TCF3, TMEM259, XAB2, YJU2, ZNF121, ZNF625, ZNF627, ZNF69, ZNF77, ZNF799
Column: 12885_2017_3206_MOESM3_ESM.docx-0-SH3GL1

Genes (41): ABHD8, APC2, ARHGEF18, BRD4, C3, CILP2, DPP9, ELANE, FBXL12, KISS1R, LRRC25, MAST1, MAST3, MAU2, MIDN, MKNK2, MRI1, MRPL4, MYDGF, NDUFA11, NDUFA13, QTRT1, RDH8, RPL36, TICAM1, TLE2, TLE6, ZFR2, ZNF136, ZNF177, ZNF333, ZNF490, ZNF491, ZNF554, ZNF555, ZNF556, ZNF557, ZNF558, ZNF559, ZNF878, ZSWIM4
Column: 12885_2017_3206_MOESM3_ESM.docx-0-OR7E24

Genes (45): BORCS8-MEF2B, CAMSAP3, CCL25, CHERP, DNM2, DOT1L, ELAVL1, ELAVL3, FSD1, GAMT, GNA11, GNA15, HACL2, HAPLN4, KANK2, KANK3, MOB3A, MPV17L2, NCLN, P2RY11, PCSK4, PPAN-P2RY11, PRKCSH, RAB11B, REXO1, RGL3, SF3A2, SGTA, SLC44A2, TMPRSS9, TNFSF14, TRIP10, UPF1, UQCR11, WDR18, ZNF20, ZNF266, ZNF358, ZNF560, ZNF561, ZNF562, ZNF563, ZNF564, ZNF653, ZNF763
Column: 12885_2017_3206_MOESM3_ESM.docx-0-FEM1A

Genes (41): ABCA7, ADAMTSL5, ANGPTL6, ASF1B, BST2, CALR3, CDKN2D, CIB3, DDX39A, DDX49, EBI3, EEF2, FBXW9, HNRNPM, IL12RB1, INSR, ISYNA1, JUNB, JUND, MATK, OAZ1, PDE4A, PDE4C, PNPLA6, RLN3, RNASEH2A, SMARCA4, STAP2, STK11, TECR, TMEM205, TMIGD2, UBA52, ZNF426, ZNF433, ZNF439, ZNF440, ZNF441, ZNF442, ZNF443, ZNF699
Column: 12885_2017_3206_MOESM3_ESM.docx-0-PGLYRP2

Genes (41): AKAP8L, ANGPTL4, ANO8, ARID3A, ARMC6, CACNA1A, COLGALT1, CRB3, DCAF15, DDA1, DNAJB1, DNASE2, DOCK6, DOHH, GTF2F1, HSD11B1L, IER2, LRRC8E, MAN2B1, MYO1F, NDUFS7, OR1I1, PCP2, PEX11G, PIP5K1C, PKN1, PODNL1, PRDX2, PTGER1, RAB8A, SAFB2, SLC1A6, SPPL2B, SSBP4, TBXA2R, TEKTL1, TMEM38A, TMEM59L, VAV1, ZNF317, ZNF414
Column: 12885_2017_3206_MOESM3_ESM.docx-0-KRI1

Genes (41): ACTL9, ADAMTS10, ADAT3, ALKBH7, AP1M1, AP1M2, ATCAY, ATG4D, CARM1, CCDC124, CELF5, COL5A3, CRLF1, EFNA2, EPOR, FBN3, FKBP8, GDF1, GDF15, HAUS8, HOOK2, JAK3, KDM4B, LPAR2, LRG1, MVB12A, NCAN, NR2C2AP, OR1M1, OR7A5, RNF126, S1PR2, SH2D3A, SLC35E1, THOP1, TIMM13, TMED1, TNFSF9, TSPAN16, WIZ, ZNRF4
Column: 12885_2017_3206_MOESM3_ESM.docx-0-STXBP2

Genes (42): CALR, CD70, CDC37, CFD, CLEC4G, CLEC4M, CREB3L3, ELL, FCER2, FCHO1, GCDH, GTPBP3, HOMER3, IFI30, LMNB2, MRPL34, MRPL54, MYO9B, OLFM2, OR7C1, OR7C2, OR7D2, OR7D4, OR7G1, OR7G2, PALM, PGLS, PIAS4, PIN1, PLPPR2, PLPPR3, PPAN, PRAM1, PRR22, RAVER1, S1PR4, S1PR5, SHD, SIN3B, STX10, UHRF1, WDR83
Column: 12885_2017_3206_MOESM3_ESM.docx-1-RTBDN

Genes (44): ANKRD24, ARRDC2, ARRDC5, ATP13A1, ATP5F1D, CAPS, CHAF1A, CTXN1, CYP4F22, DENND1C, ECSIT, ELOF1, FARSA, FUT5, FUT6, GADD45B, GPX4, HSH2D, ICAM1, ICAM3, ICAM4, ICAM5, IL27RA, KLF1, KLF2, LONP1, MBD3, NIBAN3, NOTCH3, NR2F6, OR7G3, POLR2E, PRTN3, RAB3A, RAB3D, RFXANK, RPL18A, SEMA6B, SLC27A1, SNAPC2, SUGP1, TLE5, TMEM161A, TRMT1
Column: 12885_2017_3206_MOESM3_ESM.docx-1-PLK5P

Genes (41): AKAP8, AP3D1, APBA3, BEST2, CC2D1A, CLPP, CSNK1G2, CYP4F11, CYP4F12, F2RL3, FAM32A, FGF22, FUT3, GATAD2A, ILF3, JSRP1, MBD3L1, MBD3L2, MBD3L3, MBD3L4, MBD3L5, MCOLN1, MEX3D, MLLT1, NRTN, NXNL1, OR7A10, OR7A17, PBX4, PLIN3, PLIN4, PLIN5, PRKACA, SAMD1, SCAMP4, SLC25A23, TJP3, UBXN6, VMAC, YJEFN3, ZNF823
Column: 12885_2017_3206_MOESM3_ESM.docx-1-AZU1

Genes (42): ADGRE1, ADGRE2, ADGRE3, AMH, ATP8B3, B3GNT3, CERS4, CIRBP, CLEC17A, CPAMD8, DAND5, DAPK3, DAZAP1, DNMT1, EIF3G, EPHX3, EPS15L1, FZR1, GADD45GIP1, GET3, GIPC1, GIPC3, GMIP, INSL3, KEAP1, KLHL26, NMRK2, ONECUT3, RANBP3, RASAL3, REEP6, RFX1, RFX2, SLC5A5, SPC24, SYCE2, TIMM44, TIPE1, TYK2, YIPF2, ZNF844, ZNF846
Column: 12885_2017_3206_MOESM3_ESM.docx-1-OR2Z1

Genes (43): BABAM1, CNN1, CNN2, COMP, COPE, CYP4F8, DHPS, DUS3L, GPR108, LINGO3, MICOS13, NACC1, NANOS3, NDUFA7, NDUFB7, NFIX, OR10H1, OR10H2, OR10H3, OR10H4, OR10H5, PALM3, PIK3R2, PLVAP, PSPN, RAX2, REX1BD, SAFB, SBNO2, SHFL, SIRT6, SLC25A41, SLC25A42, SLC39A3, SMIM24, TEKTIP1, TINCR, TNPO2, TPM4, UBL5, ZBTB7A, ZNF700, ZNF709
Column: 12885_2017_3206_MOESM3_ESM.docx-1-KHSRP

Genes (10): CASP14, CYP4F2, CYP4F3, EVI5L, MAP1S, MPND, MUC16, NFIC, SYDE1, TSSK6
Column: 12885_2017_3206_MOESM3_ESM.docx-1-KCNN1

Paper: PMC5369016
